Gene lists read by software from the paper's tables and supplementary files (Rummagene). Names were converted to human gene symbols, whatever the organism studied; row order is not kept.

Genes (19): ATF3, ATF4, BABAM2, BCL2, BIRC5, CDKN1A, CTH, DDIT3, DUSP1, EGFR, FASLG, GDF15, MYC, NUPR1, PDCD1, SESN2, TNFSF10, TXNDC5, XBP1
Column: v1.xml-Table_1-Symbol

Paper: PMC4276441
